Paper: PMC4066368
Source: Rummagene, which extracts columns of genes from supplementary tables. Genes are given as human symbols even where the study used another organism, and not in the table's order.

Column: fpsyt-05-00071.nxml--Gene_name
Caption: data support the hypothesis that schizophrenia-associated DNA methylation differences exist in stress-sensitive genes. Table **1**  Summary of genome-wide studies reporting differential DNA methylationa (DM) within stress-sensitive genes in blood or brainCOMTDNMT1FKBP4FKBP5HSP90NR3C1PTGES3SLC6A3SLC6A4
Genes (8): COMT DNMT1 FKBP4 FKBP5 NR3C1 PTGES3 SLC6A3 SLC6A4
